Paper: PMC13670133
Gene lists read by software from the paper's tables and supplementary files (Rummagene). Names were converted to human gene symbols, whatever the organism studied; row order is not kept.

Column: v1.xml-TABLE_1-Participant
Genes (5): CD36 GP2 GP5 GP6 GTPBP1
